Gene lists read by software from the paper's tables and supplementary files (Rummagene). Names were converted to human gene symbols, whatever the organism studied; row order is not kept.

Genes (15): RPS19, HTR1E, RPS29, RPS20, RPS27, RPS18, RPS28, RPS25, RPS23, FAU, RPS21, RPS17, RPS24, RPS16, RPS26
Column: SC-015-D4SC03469D-s001.pdf-1-S15

Paper: PMC11450843
